Paper: PMC8873244
Gene lists read by software from the paper's tables and supplementary files (Rummagene). Names were converted to human gene symbols, whatever the organism studied; row order is not kept.

Column: 41598_2022_Article_6427.nxml--Cytokines
Caption: Next, the secretome of OCs-**1**  Cytokines present in supernatants of OCs-1 KrasWT and KrasG12D OCs-1Mean ± SD (pg/mL)CCL11G-CSFGM-CSFIFN-γIL-1αIL-1βIL-2IL-3IL-4IL-5IL-6IL-9IL-10IL-12(p40)IL-12(p70)IL-13IL-17AKCMCP-1MIP-1αMIP-1βRANTESTNF-α
Genes (13): CALCA, CCL11, CCL2, CCL5, IL10, IL13, IL17A, IL2, IL3, IL4, IL5, IL6, IL9

Column: 41598_2022_6427_MOESM1_ESM.docx-3-Marker
Caption: OCs-1 (977 copies/µL) and the differences with their controls were less significant (Supplementary Table **S1**)  Supplementary Information
Genes (7): CD34, CD44, ITGB1, KRT19, PROM1, PTPRC, THY1
